Paper: PMC8617561
Gene lists read by software from the paper's tables and supplementary files (Rummagene). Names were converted to human gene symbols, whatever the organism studied; row order is not kept.

Column: ol-23-01-13139.nxml--Target
Caption: CD44, HER2, MDM4, Rac family small GTPase 1 (RAC1) and tumor protein p53 (TP53) (**Table I**)  Regulators, targets and splicing events of SRSF3SRSF3CDCA5EIF2B5PDCD4CD44G6PDGRKLF6MAP4K4MDM4NUMBPKMCASP2CLK1FoxM1HER2ELP1ILF3KMT2CPDK1RAC1SMN2MAPTTP53TP53I3
Genes (23): CASP2, CD44, CDCA5, CLK1, EIF2B5, ELP1, ERBB2, G6PD, ILF3, KLF6, KMT2C, MAP4K4, MAPT, MDM4, NUMB, PDCD4, PDK1, PKM, RAC1, SMN2, SRSF3, TP53, TP53I3
